Gene lists read by software from the paper's tables and supplementary files (Rummagene). Names were converted to human gene symbols, whatever the organism studied; row order is not kept.

Genes (115): ABCB6, ACP6, ADAM17, AGO2, AGTRAP, ANAPC10, ANKRD17, ARHGAP24, ATP1A1, ATP6V1G1, BIN3, BPHL, BTAF1, BTG1, C5orf15, CAMK2N1, CCL3, CCNB1IP1, CCNDBP1, CD40LG, CDK5R1, CDKL1, CENPF, CHMP1A, CISH, CLK3, CNN2, COMMD1, COX8A, CREB1, CREG1, DAPP1, DLGAP4, DTD2, E2F3, EIF2S1, ELOA, EXOC8, EXOSC6, FBXO6, FYCO1, GALM, GAS1, GCAT, GFOD1, HADHA, HMGCL, HRCT1, HSF1, HYOU1, IFNW1, IFT74, IL17RC, INTS7, ISCA2, KAT6B, KIAA1143, KPNB1, LAMA2, LENG9, LONRF1, MADD, MBLAC1, MED8, MICOS10, MSH6, MTHFD1L, MYOM3, NAA20, NCR3, NDRG3, NDUFB9, NEURL2, NOL4L, NOXO1, ODC1, PLEKHM3, PPP1R3G, PPP4R2, PRMT5, PSD, RAB22A, RMI1, RNF11, RPL14, RPS20, RPS23, SAMHD1, SIGLEC5, SLC18A2, SMC1A, SNX19, SNX29, SPAST, STRN3, STX16, TARBP1, TMEM263, TPRG1L, TRAPPC3, TSLIG2, TXLNG, UBR4, ULK1, VAC14, VAPA, VCL, VPS13C, VPS39, YLPM1, ZDHHC21, ZNF414, ZNF596, ZNF652, ZSCAN23
Column: 12864_2016_3020_MOESM2_ESM.xls-Supplemental_Table_2-Unnamed_2

Genes (170): ABHD10, ACAT2, ACOT4, ACTR3B, ADSS1, AK8, ALPK2, ANKRD13C, ANKRD9, ARHGAP9, ARID3A, ARRB2, ATAD2B, ATG16L1, ATP6V0D2, ATP6V1E2, ATP9A, ATXN7L1, BCAS4, BOLA1, BRD4, BTBD6, BUD23, CAPN15, CAVIN1, CD79B, CDA, CEP97, CHFR, CHMP5, CMC4, CNN2, CPED1, CPSF4, CTNNBL1, CUEDC2, DAPK3, DCDC2B, DIXDC1, DLG3, DNAL4, EAF2, EDC3, EEF1E1, ENTR1, ERG, ERVW-1, EVI5L, FASTKD5, FLNC, GAS2, GEMIN6, GK5, GLUD1, GNA11, GPR146, HBP1, HCLS1, HDAC1, HDGF, HERPUD1, HSCB, ICE1, IFNAR1, INTS1, ITGA4, KCTD9, KDM2B, KIAA0232, KLF2, KLF3, LARP1, LARP4B, LDOC1, LRIF1, MBTD1, MIB2, MIF, MILR1, MITD1, MOAP1, MOB3A, MRPL2, MSL3, MYL4, NDC80, NDUFS2, NFKBIZ, NIBAN2, NMRAL1, NPAT, NTN1, ORAI2, OTUD1, OXER1, PDCD6, PDE4A, PES1, PIBF1, PIGQ, PKN2, PLPPR3, PMPCA, PMVK, POFUT2, POLR2B, PPP2R1B, PPP2R2D, PTPRJ, RAB11FIP2, RAB29, RALGPS2, RAP1GAP2, RHBDD2, RMND1, RNF157, RNF217, RPL35A, RPS6KA6, SARS2, SDR39U1, SEC24B, SFRP5, SGPL1, SGTA, SIN3A, SIRT4, SLC30A7, SLC35E2B, SLC5A10, SMAD7, SMG7, SNAP29, SNX19, SOX4, SP2, SPEN, STARD7, STX12, SZT2, TAF3, TASOR2, TCHP, THEM4, TIMM21, TIMM29, TIMM8B, TLE4, TMEM138, TNFRSF12A, TNN, TPRKB, TRADD, TRAPPC13, TSSK3, TTC36, TUT7, U2AF1L4, UBAP1, UFSP2, UQCRB, VAC14, VAPB, VPS53, XCL1, YARS2, ZBED4, ZBED5, ZNF16, ZNF558
Column: 12864_2016_3020_MOESM3_ESM.xls-Supplemental_Table_4-Unnamed_2

Paper: PMC5016863
